Gene lists read by software from the paper's tables and supplementary files (Rummagene). Names were converted to human gene symbols, whatever the organism studied; row order is not kept.

Genes (2338): ALDH1B1 CHRM1 GET4 COX6C SEC61B DIAPH2 GDPD5 GLUD1 GAK IVD ARPC4 NF1 PRKCSH SDSL RAB11FIP5 RPS25 AUH MYL12B RPL23 PGP GNAS SLC8A1 SH3GLB1 ALDH4A1 TTN CSPG5 DOCK9 ACSS2 KIF3B SYN2 MAP2K1 CTNNB1 ARHGEF2 PFN2 DLG3 OSBPL8 SLC25A5 SLC25A3 PAN3 ABCE1 SEC23IP LRP4 SLC35F1 PISD SCAI CARS1 NCAM1 PANX2 EHD1 DHX36 CYFIP1 PPME1 NT5DC3 AKAP5 ENO1 RPL15 RYR1 SHISA6 RPL7A RPL36A ATL3 GCLM APLP2 CROCC COX15 ARPC3 NDUFS4 FABP7 SNX6 TMEM11 RFTN2 CAPZB SPAG9 AFDN HINT2 TCEAL5 ATP2B1 TBCB SLC25A12 SLC39A7 LRRFIP2 RPL39 PFKM SLC25A4 PPP1CA ROCK1 MOB4 ABCB1 MIEF1 TPT1 RUFY3 DENND1A EIF3B SCN4B ACO1 OAT ABR FGFR1 IDH3A SEPTIN5 PDHA1 MLC1 SYNE2 MRPS18B TJP2 GRIPAP1 SYNPO DLD VCL KCNH5 PSMC3 ITGB1 PRKCD VAT1 TOMM34 MRPL12 EXOC2 DCUN1D1 AKAP7 FASTKD2 HSPA5 M6PR PDCD5 FSCN1 SUCO NDUFV1 CACNA2D1 CLCN6 PTPN2 HYOU1 CTNND1 NDUFA7 PPP2R1A RAB11A PTK7 SCRIB RAD23B ARHGEF12 MINK1 ALDH5A1 MAGI3 AQP4 ATP5F1D OTUB1 SAT2 CLSTN1 ATP2B2 RANBP9 GPRIN1 ACADSB PLCL2 TPP2 NARS1 GLTP PPP3CA ATP1B2 BKGD CNTN3 CSNK1A1 SEPTIN8 ABL2 SLC7A11 ATP6V1D DTYMK NUCB1 NUMBL GPX4 DNAJA3 IGBP1 PRKAR1B TKT NDRG2 DCTN6 MRPL1 ARHGAP5 UBAP2L DNAJC7 PTPN11 SPRED1 WASHC4 FKBP1B CNRIP1 LAP3 PPIF RPL13 CORO2B RPL23A HNRNPC DNM2 RPSA CNTNAP4 MIA3 TIAM1 KGD4 MOBP PTPRG CMPK1 NPTX1 APOE MAGED1 CAMK2D HPCA SPHKAP LMAN1 LANCL1 ARPC5 RPL36 RPS6 CHMP6 EFNB2 RPN2 SPECC1 DPP6 COQ3 CERS6 PDHX RPS21 CNPY2 ATP5MG RPL29 SLC25A19 NIPSNAP2 MGST1 SNX13 CNNM1 BCAS3 NCAN SEL1L RLBP1 TMEM109 RPL32 PPP1R21 ADAM22 FAHD1 PPP6R3 PRDX3 PNPO RTN3 PHACTR1 NAPB EPB41L1 ACAA1 AKT3 CNTNAP1 RAB3A USO1 POR PPP2CA KLC2 ABHD12 FARSB OPA1 AAK1 TMEM63C H1-2 ITGB5 RAC1 MAP2 ARPC1A GNAZ PADI2 LMNB2 NRGN FKBP15 LEMD3 WNK2 SRCIN1 PALS2 CKAP4 OPA3 NPR2 GABBR2 NDUFAF6 MAP2K2 HSP90AB1 PNKD STRN3 DMTN CHP1 ATP6V1H TBC1D9B HINT1 EIF3L FSD1 ACTR3B SMAP1 RPS11 RPS26 GJA1 YWHAB CSNK2A2 HNRNPA3 DSTN GOT2 GPD1L KCNN2 GABRA1 ZC2HC1A HOOK3 PLXNA4 CAMSAP2 C1QC ATP5IF1 ECE2 GMFB EPHA4 CMAS SLC43A2 ACOT7 WBP2 TXN2 AP3B2 CHMP2A DNAJB2 RAB5C PCP4 SYT1 PIK3C2A NDUFB7 CCT4 TRIM2 PCCA KCNB2 PREB TOLLIP ACYP1 HSD17B12 ADD2 FADS2 GABRA2 UGP2 GSTK1 TUB MAPT CELF2 KIFAP3 VAT1L NTRK2 AGPAT5 CDH2 TOMM20 STX18 FEZ1 FKBP3 SYNJ1 PGM1 KCTD4 EPHA5 ACTN2 ACTR2 OGT AARS1 RTN1 MESD COX7A2L PURG CPNE6 HSPA4L PSMA4 ELP3 OMG HSP90B1 ALDOA MARK4 CDK16 TACC2 KIF5A BEGAIN STK39 HADHB B4GAT1 MRPS22 DCTN2 NAMPT BMERB1 MYO1D PFKFB2 SFXN5 GRID2IP MCCC2 UEVLD BIN1 ATP5F1C ATP11C KIF14 SPTA1 PRPS1 DNM1L C1QA PTPRJ PPP1R7 FNBP1L CHCHD3 RPL28 SEMA6B PRRC2A HECTD1 LZTS1 OSBPL1A PTPN23 OGFRL1 OCIAD1 MYO1C MT-ATP8 GNG3 PCDH19 BANF1 UBXN1 NDUFA8 CHMP4B CNTN4 MSRB2 UBE2D3 HSPH1 ICAM5 SEC11C KALRN LGMN SRGAP3 GMPS KCNAB2 PPP1R12A UBA5 RPS12 PDPR VPS45 IGF2R CIT KIF5C SARS1 GRM2 GGCT PIN4 MAPRE1 TMEM94 LSM14B RPS9 SURF1 MANEAL ARHGAP26 CISD1 KCNQ2 EPB41L2 DOCK7 STUB1 LRRC8A CNOT3 ACSL4 PPFIA2 TOMM40L PRKACA SDHA KIRREL3 NTNG1 RPH3A GPRASP2 SDC4 CUL5 ADAM10 MLEC KAZN FER NEFL DDHD1 CAMK2A DPYSL2 WASHC1 TNR ATP13A1 RFC1 SNX3 CD9 TAOK2 GNG7 ABCC5 NAA35 YWHAZ NDUFB3 MAPK3 TLN1 NDUFB10 HADH L1CAM PEX5L SLC12A5 GPM6A CRYZL1 HIBCH SUGT1 CPNE3 ARHGEF7 ECI1 ENO2 NLGN2 SLC27A4 TIMM8A SPG7 ATP5PD CUL1 GRM3 CNTN1 RPS8 ATXN2L BSN UBE2V2 UBE3A PRKACB PROM1 NRBP1 HSPA2 SBDS CNN3 TOMM5 COTL1 PNPLA8 HEPH SIRPA SEPTIN7 UVRAG COPS5 GOLGA3 GPHN RNF185 LRRC8C PLPP3 KIF3A FABP3 WDR13 ME1 PLPPR2 ABCF3 RPL18 ARFGEF2 CALR PRDX4 ACTN1 NDUFC2 ROBO2 SV2C GNB2 CPLX1 NLGN1 SNAP91 AFG3L2 THEM4 EEF1A1 RPS24 SUPV3L1 NDUFA2 FKBP1A ANO8 COQ8A TARDBP DDAH2 FKBP5 ANXA5 WWC2 RPL11 PRKCB GRIA2 CACNG8 ANXA2 TBCA DHODH CADM3 MAP6 EXOC1 TPM3 PAG1 TRAPPC12 GPC1 RPL27 GPAT4 RAB11B ACAT2 RPS23 CEMIP2 NDUFA12 GABRD PIP5K1C AIFM1 PLS3 CTTN FRMD8 KCNJ10 MTCL3 LNPK CAPN2 BAIAP2 CTTNBP2 SND1 SERPINH1 DDX5 EFR3B VPS35 NAPG TMSB4X TUBB RPS13 IDH3G OCRL PACSIN2 FIS1 RMDN3 RUSC2 NME1 TFAM PCMT1 STX12 ATP6V1G1 ECHS1 ABCB7 ARVCF GDI2 MAP1LC3B CDK5 PLXND1 TPPP RELL1 SUCLG1 OXCT1 YTHDF1 RPL10 ATP1A2 FLII LMTK2 PPFIA3 BCAP29 AGAP2 RPL22 COPS2 PTGR2 EIF3H EMC7 LRFN5 RPL9 COQ6 SHTN1 GUK1 CLUH MAP4 GABRG2 EIF4G3 KIT SCN1B RIMS1 FRRS1L YKT6 ACTG1 GFAP CPAP FLOT2 NRCAM NDUFB5 PNPT1 CBR1 DNAJB5 NRP1 CSNK2B CA10 CS RPL10A EHD4 KRT18 NLRX1 SDCBP DYNC1LI2 TUBB2A ZNF365 SYAP1 LIN7C CSTB TMEFF1 NDUFA13 GAD1 EMC8 SYNCRIP PPM1E TPM1 ISCU EIF3E TIMM22 PTPRN2 LRRK1 EMC1 STMN3 TRAPPC6B INSR RANBP1 ALDH18A1 RALGAPA1 GPS1 FLNA CEND1 CDH6 HAPLN1 CACNA2D3 SLC4A10 SRGAP2 HNRNPU PSMA2 DLG2 EGFR NYAP2 FBXL20 MARCKS YTHDF2 EXOC6B AP2B1 DDC PGAM1 IGSF3 GSN SOD2 CCDC47 TMED10 TM9SF4 PSMC6 PLXNB1 SPARC MTX2 ROBO1 APMAP VDAC2 FDX1 GAPDH FAU ITGAM GAS7 ACSF3 RDH11 HNRNPA0 RPS15 COX7B RPN1 MYLK TAX1BP1 UQCRC2 TAMM41 CMIP PIN1 AKR1A1 CALU BZW1 XRN1 ABCA7 AGAP3 AMOT DBI SEC22B KCNC2 MTIF2 CZIB PICALM GRIN1 ACTC1 NOS1 CCDC177 ATP5MJ CFAP298 KCNIP3 SYNJ2BP PIK3R1 CRACD PPP2R5A EPN2 LONP1 FABP5 YES1 RAP1B HAGH ATP2C1 HSPA8 CPLX2 CPE TMEFF2 H1-4 CPD TAOK1 TPI1 VPS26A NDUFAB1 BROX FRY WASF3 CCDC92 TIMM10 DDX17 RPL7 DNM1 PA2G4 LDHA PSMD8 MIMS1 MTARC2 GDAP1L1 GATD3 NEBL RPL10L PGAM5 DAAM1 BPNT2 UBE2V1 CSNK1G3 RPL17 WFS1 SNX4 MRPS7 NDRG1 SLC25A1 SYP HACL1 ADD1 ATP5PF ME3 NONO PTPRM SPTAN1 ZER1 COQ9 VAPB ACSF2 MACROD1 SFPQ SURF4 EIF2B5 PACSIN1 TMX2 PSD3 SIPA1L1 ACAD9 MAP7D2 ABCB8 AP1G1 RABEP1 NFASC RPS5 ITGA3 PAM16 AP2A2 HSPE1 CHMP1A BDH1 PRRT2 PRICKLE2 IQSEC3 MTX1 CCNY EIF2A IMPA1 SDHB NRIP2 ATOX1 EPRS1 MECP2 BCKDK SCAMP3 ITPA THSD7A RABGAP1L SERPINB6 PSMC5 GNB5 SLC32A1 MMUT RTRAF GJB6 PDIA3 CC2D1A RPLP2 DARS2 RABGEF1 NEMF DNAJB14 CDC50A GRIP1 MCUR1 TRPV2 PHYHIPL DTNA KIF2A MAN1B1 UBE2J1 MAST1 AK2 TXNDC12 GK KDSR KCNA2 MAGI2 SYNE1 GRM1 PSMA3 RABGAP1 HMGCS1 CLTC BCR GCSH H2AJ IMPACT NAP1L5 GET3 FAM81A ABHD6 RELN SYN3 ACTR3 HNRNPA1 ATXN2 PSAT1 GLS ARMCX3 MAST3 ATP1A1 TARS1 APBA1 HSD17B11 DNAJB6 ABLIM1 PLXNC1 ACADVL NDUFAF2 NTNG2 MDH2 CYTH2 RAB14 NDUFS5 FLOT1 OCLN DYRK1A PITPNA GPI DDX1 TBC1D13 YTHDC2 SNTB1 MADD IDE CDC37 TLN2 SEMA6D YARS2 CTNNA1 MYL6 SMPDL3B PLA2G7 RPS3A CFL2 TXNDC5 HACL2 SLC30A3 PSMD2 STMN2 RPL30 USP9X CYC1 TMEM35A PC CTNNA2 TDRKH BCAP31 SNAP25 MMGT1 PTGES2 SST PALMD NAP1L4 ZSWIM8 PGRMC1 CLASP2 TENM2 DCTN1 ECH1 TENM3 LMNB1 GRIA3 JAKMIP1 MTHFD1 ATAD1 SNF8 PLEC MAPRE2 TIPRL HOMER2 GRIA1 DBN1 WASF1 SNCB RAB6B RPTOR DRG1 NAV1 CRMP1 CCT8 DDRGK1 SPOCK2 HACD3 INPP1 HMOX2 PUM1 PYCR2 WDR37 CARMIL2 GNA11 KIF21B VPS26B PPIL1 SCG2 ACACA RPS3 CCT2 NRXN3 MTMR1 DDB1 PSPC1 ARHGAP35 PRODH UCHL3 GDI1 MTFR1L ARFGAP1 CYRIB SMC3 CHORDC1 VPS50 PPP1R12B TNS3 FAM171A2 SLC25A25 HMGB1 COPE NALCN RAB1A DAB2IP STMN1 PDIA6 PPM1A CDC42BPA HSBP1 PFDN2 LRPAP1 RPL31 SLC4A1 CRYAB VPS18 PAFAH1B1 MARK3 CAPN7 VPS13B PIK3CB OXR1 MSN VSNL1 RPL12 EIF5A CHCHD6 SCAMP2 DNAJC11 S100A13 PHB1 ILDR2 TOMM70 DNAJB11 ADGRL1 PRKAR2B ZMPSTE24 NTRK3 PTK2B DSP GRIA4 OMP ZFYVE1 AMPH SSR3 MAP1S CNTNAP2 RPL13A CAMSAP3 DLG1 NECAP1 GPD2 MON1B TIGAR CASKIN1 RPS19 SEPTIN9 RPL21 GLO1 INA KHDRBS1 PREX2 BCS1L DDAH1 FKBP2 CACNA1C ITPR1 GSS CDH12 PLPPR4 TUBA1A CBL PPA2 BCAT1 RBSN STAU1 TCP1 TANC1 PLXNB2 HNRNPM CCDC88A PACSIN3 SGIP1 ACADL NET1 RALA PEPD LRP1B PDXK CADM4 TUBG1 NDEL1 SNTA1 NCOR1 LINGO1 RPL37A ATP5MF TWF2 HK1 MRAS FHL1 NIT2 DGKB MBP OLA1 ATP5MK ATP2A2 LACTB NDUFV3 CAMK2B GGPS1 AGAP1 SLC25A11 STX5 DHRS4 PRDX5 SERBP1 DTNB ATE1 ARHGAP32 DYNC1LI1 CSMD1 APP NF2 CCDC51 LSAMP FAM120A ATP2B4 NCLN CCT3 CACNA1A SLC20A2 ADCYAP1R1 SIRT2 RAB3GAP1 YWHAQ PPA1 MYL3 ZWINT PSMC1 RAPGEF2 RPS7 PGK1 NUCKS1 RTN4 MICU3 USP5 SLC1A3 IQSEC1 ITPR2 COMMD8 KCTD8 IPO9 GLUL DCLK1 MCUB CLTA HPCAL4 SYT3 UBE2M STX1B GNAI2 ITPKA RAB39B TWF1 SPTBN1 DGKQ ASRGL1 RPS28 REEP5 CACNB2 GPC4 LRRFIP1 SLC6A11 MT-CYB SGTA CLTB EIF3A SORT1 IARS2 PYCR3 COL17A1 BLTP1 FN3KRP MAOB CHGB BECN1 EPN1 SHOC2 NLN PTGDS TTLL11 AK4 ELMO2 RPL35 EHD3 DPH1 TTC1 VLDLR UBE2O CAPRIN1 TARS3 PRICKLE1 RBX1 SLC2A1 ARHGDIA STX17 PVALB GSK3B ATP6AP2 MRPL39 FYN HYCC2 YWHAG VARS1 IQGAP2 ABI1 SLMAP KIF5B PLCXD3 RAN PRMT5 MAPK10 FMNL1 ATP6AP1 STRIP2 MAP3K7 AKAP9 GABARAPL2 MRPS31 CAMK2G SLIRP NEO1 LMTK3 CDH11 IQSEC2 DIP2A NDUFA6 MTHFD1L MYO5A PDP1 COXFA4 ATP6V1B2 FEN1 CPEB3 BASP1 KIAA1217 SEPTIN6 UCHL5 NPTXR PLXNA3 ATP5F1A TRIP12 ADSS1 P4HB PTN WDFY3 RAB8B DNAJB4 ATL2 CARMIL3 NAA10 PREX1 CYCS OLFM2 EIF4G1 NXPH1 RPL35A TMED4 ALDH2 PTMS CALB2 SCRN3 UBA1 ANXA3 PSMB7 TMEM201 ARPC2 PAFAH1B2 ARHGAP17 DECR1 SLC25A46 LETM1 MYO9A RTCB KATNAL1 GIT1 PPP1R16A PHYHIP ATP9A KDM5B RPS2 ANK2 RO60 RBMX STIP1 WDR1 DNAJC3 VPS29 GGA1 PHGDH ISCA1 MOGS CYRIA TRAF3 MYDGF ANKS1B PPP2R5E MARK2 LRRC7 PLXNA1 RAD23A ATP5F1E CLYBL MRPL58 UBR4 UBE2N DLST PDCD6IP STARD7 WNK1 TMEM65 RIMBP2 DYNLL1 APOO NDUFB6 VPS13A NPM1 SERPINA1 CNTN2 MTCH2 NPTN SCCPDH ERLIN2 TCEAL3 TUBGCP2 PCBP2 AP3M2 HSPA12A JPH3 STRN TSG101 PLCB1 PPP1R9B STT3B GABBR1 RIT2 MPP1 ANXA7 GNG2 TTBK1 ADCY9 ATP6V1A CADM2 HSD17B10 SRC ATP1A3 PURA THNSL1 VBP1 PTPRD NDUFS6 GOLM2 PPP4R4 ARL8B TSPAN6 PFAS CCT5 ADD3 SMIM12 TTC9 SET KRT17 NPEPPS EMC3 CRYL1 HSD17B4 RPS6KA1 GRK3 NHERF1 LRRC57 MRPL18 STX16 HCN1 NDUFV2 ACTB NRXN1 NDUFB4 NDUFA10 MACF1 PFKP ACSL5 ALDH1L1 PSMA5 CACNG2 PALM FMN2 SWAP70 AMER2 GRID1 CANX SRP19 DPP10 H2AC12 RYR2 UPF1 CYP46A1 MTOR COMMD1 RTTN CYTH1 SLC7A5 MAP1B RASAL1 TIMM9 BRD2 CPT1C RIDA DHX29 YARS1 DCTN3 GART FKBP4 MAP2K6 SYN1 ALS2 DBNL ENSA LASP1 SLC25A18 COX4I1 RAPGEF4 GATB PCYOX1 CAPZA2 SDF2L1 CORO1C PSMA1 ATP8A1 YWHAH SORBS2 PDCD10 KIAA0513 RPS10 HOMER1 UBE2L3 EXOC3 MMP17 PSIP1 ANGPTL1 PHF24 PTP4A2 RNMT SCN8A INF2 TRAPPC2L SYT12 TCF25 ISLR2 ICMT PSMD14 HNMT CFL1 IGSF8 TAOK3 DHRS7B SLC8A3 UBA2 CLCN3 PEBP1 CA4 RAB21 MRI1 CHL1 MOSPD2 CX3CL1 PTPRF SH3KBP1 LIMD2 VPS37A PPP1R14A MYO6 NBEA PRDX6 CLDN11 GABRA5 CAP2 PURB ASPH LYPLA2 DMWD PRKAR2A DAP3 CCDC93 SH3GL1 STX1A RPL3 RHOG EIF3J GABARAPL1 SMC4 SYT2 TRIO GFM1 ATIC TSFM APPL1 CD34 GABRB2 GDPD1 HADHA GLG1 STAM TRAPPC11 EPS8 TSN ACLY AHCYL1 TNFRSF21 WDR48 ACP2 INPP4B CAMK1D GNG5 ATP6V0A1 CAMKV CLIP1 ATP5PB SCG5 RHOB SHISA9 ITSN1 MRPS9 SNX14 DST DGKE GRID2 ITGA6 PRKCE EXOC4 ALDOC KSR1 EEF2 SEMA4D CADPS2 SGTB ATP1A4 PPIA USP14 UQCRQ SLC12A2 NCAM2 SORBS1 DLGAP2 ARHGEF6 LIN7B NPLOC4 KCTD12 JAKMIP3 CCDC127 RPS14 TUFM ARRB1 EEF1G NUDT19 VCP KLC4 PFKL RPL24 PAK5 GOLPH3 EEA1 EEF1D SHANK3 NTM FMR1 GSTM5 DNM3 SIRT5 ARL6IP1 KARS1 NIPSNAP1 NSUN2 NDUFB9 RNF214 HSPA4 OCIAD2 GALNT2 USP8 AP2M1 FARSA AGRN SH2D3C MPP2 TMCC2 PGRMC2 SEPTIN2 MDH1 RAB3C EML6 PPP2R2A DNAJA4 AP2A1 GMPPA EIF3D CPOX PGLS SPARCL1 CDH20 RAB18 ECI2 TTYH3 EPM2AIP1 VPS53 OGA PIP4K2A RPL5 CKAP5 FARP1 KCNIP2 ESD CPT1A BMPR2 EMC6 PRKAR1A SLC1A2 SCFD1 HGS ACAT1 PPP3R1 RAB12 TMPO PPP2CB OLFM1 ACOT13 DNAJC10 EPS15 KCNMA1 COX7A2 PAK1 TJP1 COPS3 RPL14 ADGRB1 CLMN EIF3I RALBP1 PLGRKT CDC42 PARP1 CLPP INPP5F SNX2 YWHAE CNP UBE3B PRDX1 TBC1D24 FLNB MOG FUS NUDC SOD1 HPRT1 SPTB STK32C RINT1 MRPL52 CBR4 ASS1 VAMP1 ACP1 DOCK10 CYB5R1 RAB11FIP2 WDR82 BTF3L4 ADCY1 CEP170 MMAA HSP90AA1 DYNC1I1 TRIM9 PIP4P2 RMND1 DCPH1 PEX1 RAP1GAP MYO18A PCK2 SLC3A2 NDUFS8 COX5B CYB5A OGDH KCNJ3 DNAJC6 PTPMT1 AGPAT3 VIM SGSM2 ASPA ROCK2 ABAT SEMA4A SLC6A1 HDLBP RDX CCT7 LRRC59 PLAA ADH5 CD47 VPS8 DHX9 GNG12 SNX27 UQCR10 DNTTIP2 MINPP1 SRI HEPACAM PAICS RPL38 ACTR1B MRPL53 DMXL2 ETFA SERAC1 HEXB PSME1 GFER NDUFB11 NDUFS2 STXBP5 ACSS1 MAT2A OSBP AP1M1 MYH14 CYFIP2 EIF4B TENM1 PFDN5 CAND1 GNAL MTMR2 BCAS1 GRM7 PYGM PITPNM1 RASGRF1 GOT1 VAPA ATP5ME CUL3 RPL19 PIP4K2B ATP6V1G2 UBXN4 C2CD2L DAG1 FASN CORO2A KCND2 MYH11 ZC3H15 RYR3 NACA CBR3 DAPK3 C1orf21 KLC1 PSMD7 ALDH3A2 CDKL5 PIK3R4 DLG4 GRM4 TMEM63B NDUFS7 GNPAT QDPR CLIP2 CEP290 MRPS35 NLGN3 VTA1 SACS NAV3 MVP PRDX2 ECSIT HECW2 IL1RAPL1 VPS28 EFHD2 NCDN PSME2 EFNB1 EZR CYB5R3 WIPF3 CAT PRRC2C TCEA1 ST13 ZDHHC8 NAXD RGS7BP ACSL1 TSLIG3A DPYSL3 CRAT GANAB PRKCA FAM162A CSNK1G1 SYNGAP1 ATP1B3 AP2S1 TECR MRRF PGM2L1 ELFN2 NAE1 LZTFL1 PPID SEPTIN3 STK24 PTPRS PCCB MRPS24 SPECC1L WASL SLC8A2 UCHL1 CAPN5 KCNQ3 TMCC1 MAP4K4 IMMT MTDH MATR3 FNBP1 LIN7A HSPA9 MYSM1 PTPRT ACSL3 FMNL2 VPS11 HTRA1 BPHL KIF21A FAM171B EPB41 ATP1B1 PABPC1 LUZP1 PTPRZ1 ADAM23 SKP1 MCCC1 MAP1LC3A STOML2 ADPRH CNKSR2 EIF4H PPP6C ANKFY1 PLP1 TMX4 DNAJA1 CUX1 FBXL16 AKR1B1 CPT2 KHSRP MPP3 WASF2 MAK PHKB DYNC1H1 APOOL DGLUCY FGFR1OP2 MPI NAXE EEF1A2 CNTRL ERLIN1 HIP1R PLD2 STIM2 CACNA2D2 GPT2 SH3GLB2 NEGR1 VPS13C SEC14L2 LANCL2 LRRTM2 ETFB CNNM3 SBF1 PYGB IDH2 PSMB2 EXD2 CCT6A WWC1 GAPVD1 PGAM2 OBSCN ACOX1 GRM5 UQCRB FIBCD1 PSMA6 BRAF ADK CACNA1E VCPIP1 TSLIG3B DPYSL4 ATRN MAP3K4 ATP6V0D1 RIMS2 INPP4A HUWE1 L2HGDH PSMB1 DGKZ GABRB1 SCRN1 TIPE3 SCP2 AHCYL2 ALG2 GNAI1 LRPPRC EIF5 CLIC4 CAP1 SPCS2 CORO1A HNRNPK RPS20 TSPYL4 BRSK1 IDI1 NSFL1C NAPA CSRP1 LNPEP CADPS ATP5PO NCKAP1 DNAJB1 ALDH7A1 HNRNPD HSPD1 EDF1 ANP32A GPD1 SEPTIN4 HDHD2 NDUFA5 ALCAM ATP8A2 EML1 TBC1D10B ATL1 PLCB3 PHB2 LGI1 GCC2 CALB1 RPS16 AKR1E2 ACSBG1 HSD11B1 GPC5 DNAJA2 ACSL6 PSMD1 ANXA6 RAB3GAP2 MAP1A PPIB FH CDH13 GNG13 PIP4K2C PSMD11 UFL1 NDUFS1 B3GALT6 SUCLA2 PFDN6 APC ERC2 EXOC7 SLC25A22 RPS15A C1QBP RPL26 OGFR GRIN2B TMEM214 PSMA7 P2RX7 TENM4 SCAMP1 RHOT1 SCFD2 CPNE2 CACNA1B RPS27 FAM3C TMOD2 GNG4 EIPR1 PDIA4 MAOA MRPL38 PPP5C DNAJC5 THOP1 KIF1A GPM6B VDAC1 NDUFAF4 RPL27A CYB5B ATG3 SPRED2 GALNT17 PDPK1 AK1 THY1 NAAA CACNB3 ASPSCR1 DNAJC19 MIX23 CDC42BPB MYH10 CCDC40 NDUFS3 SNX5 CAPNS1 STIM1 EEF1B2 TPD52 UBE2I PSMD12 TUBGCP3 PSMB4 ITGAV SYT7 HIP1 MAP2K4 FRMD4A TMCO1 SIK3 MRPS27 DPYSL5 UNC79 LAMP1 STXBP5L RPS29 CTNND2 ZDHHC17 SLK ERC1 AK3 NECTIN1 MICU1 S1PR1 WDR7 ANXA11 GNAQ AGFG1 SLC17A7 SNCA AP3S1 GDAP1 DMD RPL18A COA7 PSMD3 RPL4 WARS1 CDH8 H1-0 NISCH ABCA2 SAFB TPM4 CORO1B TAGLN3 RPL8 ANK3 VAMP2 VCAN HSPA1A GNA13 ARSB MTMR12 CACYBP PRXL2A AP1B1 UQCRC1 VPS51 PSMC4 MRPL28 FUNDC2 UBA52 DDN KTN1 UGGT1 ARHGAP21 SLC4A8 DYNLL2 GAP43 CLU PTEN TUSC2 DLGAP4 FCHSD2 PDE2A ACO2 SH3GL2 COX6B1 PRKCG UBXN6 SYNPR CHMP5 MAP7D1 NDUFA9 NAP1L1 TNIK MCU CSNK2A1 LMNA PACS1 GNAO1 TIMM44 EBAG9 LSM12 TRAP1 ANKRD46 PRKG2 SMS LDHB MPRIP CRIP2 RACK1 PPP6R2 ELMOD1 FUT8 STXBP1 SEPTIN11 EXOC8 FBXO41 AGO2 CROT RPS18 TAF5 HACE1 EPS15L1 CISD2 SV2A SEC31A PPT1 MYH9 FKBP8 SORCS2 TM9SF2 COX5A GNA12 HMGCL DLAT CASK RPL34 RHOF ALB NSF ANK1 GOLGA5 TRIM31 DLGAP1 CCDC136 RPL6 RAB31 ATP6V1F HOMER3 PTPRE CACNB4 MFN2 SLC4A7 SHANK2 NRP2 UQCRFS1 ATP6V1E1 EMC2 EIF3M SMPD3 PKM ACTR10 ABCC1 RHOC SH3PXD2A ARPC5L PAK3 CACNB1 UNC13A GPR158 NT5C2 CUL2 HPCAL1 MARCHF5 ARHGEF10 AP3D1 GRPEL1 MICAL3 TPPP3 RAB10 TRIM3 RRBP1 ARL6IP5 GSPT1 SNRK ACTBL2 ATP6V1C1 COMMD6 ATP5F1B SAMD14 EPB41L3 ALDH1A1 SLC16A1 SPRYD4 GPRIN3 IARS1 SLC30A9 PEA15 HEATR5B SLC7A14 VPS52 RGS7 RAB34 IDH1 KRT82 NEFH CETN2 EXOG USP15 IGF1R GSK3A LRFN2 FAM131B PMFBP1 SDF2 CCDC6 GRIN2A SLC39A10 MANF DTD1 CKB SLC4A4 RAB3B GRHPR GLS2 PCLO VDAC3 GNB1 FAIM2 ABLIM2 TF FXYD7 EML4 MBOAT7 MAPRE3 SHANK1 XPNPEP1 BMPR1B LRP1 RAB23 ASAH1 OSBPL11 CRYZ HNRNPA2B1 NEFM PDAP1 ERP44 TALDO1 LXN FRMD5 NDUFB8 SVIP ERP29 DOCK4 TUBA4A PPP1R16B TNC NCEH1
Column: aax5783_Table_S1A_to_S1C.xlsx-Table_S1C-Unnamed_6
Caption: Table S1A

Genes (781): CLUH TRAF3 GMPPA SEPTIN8 FAU MYO6 FBXO41 PRRC2C TNR NDUFS4 S1PR1 HNRNPA3 NAXE NIPSNAP2 NDUFV3 SEPTIN3 SNAP25 NDUFA8 DSP DPYSL4 IDH3G MYLK NDUFA13 CFL2 NDUFB3 NAA10 EZR EMC8 LRRFIP2 ATP5F1E PTPRE STX17 NDUFC2 CDK16 ATP5MJ GMFB CCDC136 NDUFB8 GABRG2 MYH9 SLC39A10 SPAG9 SSR3 ATP5F1C DIP2A PLEC MT-CYB EFHD2 H2AJ TAOK1 NT5C2 BCAP29 FLOT2 STARD7 NDUFA7 EML6 PTPRM GABRD CUL3 RPS3 LGI1 CAPZA2 OBSCN ACTR3B COX4I1 AP2M1 RPL28 ADAM23 SH2D3C TMCC1 ALDOC RPL35A GRIN1 PDPR TTN MRPL18 YWHAB GNG3 DAPK3 CCT2 CNNM1 CACNA1B RPS21 PPP2R2A ABCA2 PSMA3 TMCC2 GNAI1 CSNK1G3 SYT7 PTK7 CCT3 VPS13C ACTR2 MAP7D1 RPS27 RPL19 GNB2 DST ENO2 LSAMP EIF3A MANF MAGED1 ARPC1A GRIA3 INPP4B TUB GJA1 ATP6V1F OGDH SNX5 CAMK2G ANK2 FXYD7 CCT5 PSMA6 DNAJB14 TTLL11 CADM3 MAP3K4 DCTN3 FARSB BSN ABLIM2 HECW2 RAB3C YWHAG AMPH GDAP1L1 ATP6V1C1 YTHDF1 ZSWIM8 NDRG1 NRCAM RPS20 OSBP DYNLL1 DLG4 ATP6V1G1 DLG2 PCCB PPP1R16A NEO1 CLDN11 CEMIP2 IDH3A CSRP1 SUCO SDSL SRP19 EMC7 CCDC40 STMN1 RYR1 RAC1 RABGAP1 CUL1 REEP5 ATP5PF PRDX4 SNF8 SERBP1 RPL31 SORBS2 DCTN1 ATP6V1G2 ALCAM AHCYL1 ATP5PB MYO5A SPECC1 KGD4 MYH11 NEFL LRRFIP1 SEMA6D ATP6V1H CIT ATP6AP2 NDUFB11 ACSL1 ATP1B1 PSMA1 AUH ARSB TCF25 CACYBP KAZN NF1 SH3GL2 INPP4A APBA1 SPTBN1 TRAP1 CAMKV CORO2B EIF3D ATP5F1A CADM2 MAPRE3 ACTR3 RPS4X PURG ATP1B2 SV2A ATP5PD MOSPD2 DLD DYNLL2 TANC1 PLXNB1 KIF5B CNP RPS2 PPP2R1A SLC6A1 LMNB1 ARPC5 NPTN LMNA EPB41L1 CYB5B PPP1R9B CYB5R1 ARMCX3 CHCHD3 UQCRC2 NDUFB10 CNTRL STXBP1 ABCC1 UQCRC1 PSIP1 CNTN1 SBDS ERC1 SAMD14 GNAQ WWC1 RPL36A CCT8 PFN2 PCDH19 VDAC1 RPL24 GPRASP2 CNTN3 SND1 IMMT CYFIP1 RPL27A SPTA1 MAPRE2 KCNQ2 TIMM22 RPL38 SPG7 RDX STIP1 CACNA1A FRRS1L DDC HSPA5 ACTR1B BPNT2 COX6B1 CAMK2B NCOR1 PPP1R12B UQCRH SLC17A7 CDC42BPB ATP5IF1 KCNQ3 DDN TMSB4X ATP6V0D1 TCP1 NDUFS8 PSMA2 GPI HNRNPA1 RPS10 VDAC2 ATP2B2 MRPL38 ARPC5L RPL27 RPL36 ATP1A4 STX1B RPL34 CLTC MAK AP2B1 FRMD8 SUCLG1 GABARAPL1 HSP90AB1 SEL1L TRAPPC11 CLTA COX6C SYP NFASC MYH14 PAK5 PSMB1 MMGT1 DYNC1LI2 MTIF2 CSPG5 NHERF1 ACTBL2 EEF1D RPL22 SLC25A12 TLN1 KIFAP3 SGIP1 RPS7 RPL14 NSUN2 DBN1 CNPY2 COMMD6 SLC25A3 SCRIB CACNA2D3 AKAP7 PDIA3 CAMK2D CYFIP2 CCT7 HSP90B1 TIMM9 BRSK1 CRACD PIK3R4 RGS7BP GPX4 MRPL1 MRI1 PCCA EPB41L2 MCUB MPP2 SNAP91 RUSC2 RPL18 PSMC1 GNAI2 EEF1A1 MSN PURA ARHGAP21 MCCC1 MYL12B ARPC4 RPS12 MYO18A RGS7 COX7A2 HGS H3-3A ATP1B3 DHX29 VPS53 TMEM214 ATP6V1D HSPA2 RPL9 NLGN2 TRIP12 HSP90AA1 NDUFS2 RALA DSTN DNAJC11 NDUFS5 SDHB APOOL GPM6A HK1 SCRN1 DPYSL5 PRRT2 RPL32 AP2S1 SLC30A3 SNCB AKAP9 H4C1 NDUFS6 CTTN DNM3 TUBGCP3 PRRC2A MAPRE1 PPP3CA ATP6V1A RPS8 HSPA8 DNM2 SEPTIN7 GOT2 FCHSD2 GPD2 PPIA DNAJC5 APOO TMED10 TPM3 BIN1 RPS13 CLTB NDUFA10 ACO2 RAN TWF1 PPP1R12A GRPEL1 ELMOD1 RPL4 GCC2 RYR3 SYNPO PSMB4 TIAM1 ANO8 DLG1 BTF3L4 MAST3 EEF2 EIF3M DYNC1H1 EHD3 CACNG2 ATP8A2 EMC2 NEFM ZDHHC8 BASP1 NDUFA12 NDUFA5 HPCA AP2A1 RPS28 AGPAT3 RPL21 OSBPL11 PGAM2 CNTNAP1 SYT1 ROBO1 AGAP2 MAP4K4 CALM1 JAKMIP3 SH3GL1 DLST SLC1A2 MT-ATP8 LASP1 TTC9 SYN2 CACNA2D1 GDI2 RPS29 CPNE2 DMTN ITGA3 PFKM FLOT1 ROCK1 HPCAL1 PLPP3 CACNA1C LRRC7 MOG CACNB2 PSMB7 GDAP1 EEF1A2 EHD4 SYNGAP1 NDUFS7 AIFM1 RPH3A EIF2B5 SEPTIN11 INA CADM4 DNAJC3 AAK1 CACNG8 ATP6V0A1 FIS1 MAP2 TOMM40L AMER2 SDHA FASTKD2 MRPS24 CAMSAP2 NECAP1 GNAO1 YTHDF2 KATNAL1 TMOD2 COX5A HSPA4L CACNA1E GABRB1 CAP1 RAB3A NDUFV1 PLXNB2 CPLX2 STUB1 PALM2AKAP2 HSPA4 TACC2 RPS11 HSPA9 H2AC12 SPTB MDH2 UQCR10 PROM1 CFL1 ALDOA CADPS ATP6V1E1 ATP5ME NTNG2 LRP1B PALM LRRC8C DPP10 ABCC5 GRIA4 YWHAZ EPB41L3 RHOB RPS14 ACTN2 DNAJA1 CANX GRIP1 CYCS SYN1 RPL17 WDR1 SLC6A11 RPL3 ALDH7A1 UQCRFS1 CTTNBP2 RPS26 PHYHIPL MAST1 CPLX1 OXCT1 RPL7A PEPD SLC4A4 AHCYL2 NAPB SIRPA KLC4 MACF1 COX7B CALR EXOC8 PHYHIP GRIA2 ARPC3 RPL11 UQCRQ ATP2B4 DNM1 NCKAP1 RPL10A NEFH HSPH1 RPL13 NAPA RPSA BCAP31 PFKP RPL13A VCAN KIF5C SEC23IP OCRL VAMP1 DLAT UBXN1 GNAZ NDUFB7 ATP1A3 RPL6 NDUFS1 ATP5MG SLC25A5 DARS2 CCT6A CKB MAP4 CHMP4B GNG12 ATP5F1D PRKCB PLXNA4 BDH1 TMEM65 NDUFA2 LINGO1 ACTN1 NDUFA6 GJB6 ST13 OGA SYNE2 RPS3A RPLP2 GLS2 ATP5MK MRPL52 ENO1 FAM162A GRIN2A ABI1 YWHAH WASF1 HYOU1 RPS25 ATP6AP1 ROCK2 NDUFS3 CAMK2A EHD1 SNCA ANXA3 ACTB HACD3 RPL12 NIPSNAP1 NCAM1 SLC7A5 LMNB2 SRGAP2 PYCR3 CYC1 PLD2 RPS15 AP1B1 LIN7A GRIA1 SLC12A5 OPA1 ATP5F1B ZNF365 LIMD2 TPM1 HSPD1 MATR3 VAMP2 ITPR2 RACK1 SUCLA2 COXFA4 SLC25A22 EPS15L1 MARCKS SEPTIN4 SEPTIN6 NEGR1 RPS9 STT3B DCUN1D1 NAPG MAP1B ITSN1 PGK1 GLS SLC25A4 NDUFA9 PLS3 ATP1A1 PPP3R1 SLC25A46 YWHAQ NDUFB9 STXBP5 ERC2 STXBP5L SEPTIN5 CHCHD6 NDUFB6 MAPT CACNB4 DPP6 BMPR2 GAPDH NLGN1 DCTN2 GRK3 ALS2 NDUFB4 STX1A TIMM10 COX15 DPYSL2 SYT2 ATP6V1B2 DTD1 RPS6 PDIA6 YKT6 LEMD3 ATP2B1 SWAP70 GART RPL18A LRRC8A NDUFB5 GDI1 CLIP1 MRPL58 PTGR2 SHTN1 RPL8 ATP5PO MRPS27 YWHAE CALB1 GNA13 SLC1A3 SLC3A2 TPM4 SYNPR HNRNPA2B1 PURB ARPC2 CACNB1 SHANK2 GNB1 RPL29 ATP2A2 TMEM201 SYNCRIP PRKCA VPS8 RPS5 ABCA7 UQCRB DYNC1LI1 MTX1 HUWE1 DENND1A ATP1A2 GNG2 CCT4 ANK3 XRN1 GCSH ITPR1 TARS3 CAPZB MCCC2 OLFM1 PHACTR1 MYH10 HADHA SPTAN1 UGP2 PPP2R5E PCLO
Column: aax5783_Table_S2.xlsx-Table_S2A-Table_S2A_Clustering_of_the_proteins_in_the_crosslink_protein_interaction_network_Fig_3A
Caption: Table S2

Paper: PMC7030922 (part 3 of 3)
